Gene lists read by software from the paper's tables and supplementary files (Rummagene). Names were converted to human gene symbols, whatever the organism studied; row order is not kept.

Genes (1504): HOXA9 ABHD2 ANKIB1 COL18A1 MIB1 MKKS G3BP1 EPB41 S100A13 CXCL12 BRI3 PKM HOXD1 TLE4 CHRNA1 HOXA11 KIF26B DDX39B SMCHD1 ASPH HSD17B4 MRPL53 LDLRAD4 DIRAS1 ECHDC2 SNRPB HNRNPR LSM6 EEF1B2 TAF9 N4BP2 PAFAH1B1 TRIM72 TTYH3 CHD8 ZFAND5 SMC3 RAD21 MYO1B RBP1 DDX18 CCDC85B SPCS1 PTPMT1 DDX17 GSTA4 CEP295 VBP1 ANKRD11 FKTN MAGEF1 BTG2 ATF3 DCTN3 APEX1 CARHSP1 MRPS34 RPS20 G6PD CEBPZ PGAM1 PPP2R1A SH3GLB1 EDIL3 RBFOX2 NKAIN4 SRP9 IKBIP NUCB1 PPP3CA ARHGAP29 RPS18 SRRM1 TMEM100 LDOC1 MIA3 SMIM20 REV3L TRIM24 FBXO27 RPL24 MRPL38 DICER1 USP1 YBX1 RPL7 SLF2 ZNF609 CBX3 ARF4 RALA DNLZ NDUFB2 TMSB15A TRPM7 ACTG1 MLXIP DIXDC1 CUL5 MRPS17 TRIP11 YLPM1 UBE2K HOXA10 SFXN2 NBL1 RBMS3 HMGN1 CETN2 BTG3 PRKCSH LAMB1 LAMTOR1 NSD1 PRKD3 MRPL24 RPSA YBX3 SYT1 GSTM5 RNF181 PHPT1 METRN FOSB CCPG1 HSP90AA1 STAU1 NCOA3 CLK1 EIF3CL RASSF8 RBM28 GCOM1 MEAF6 MORC3 TTC19 LZIC TMEM263 PCMTD1 HMGN3 MYO1E FXR1 UBE2L6 SINHCAF CRABP2 FARP1 EIF4G1 NME1 PPM1J AGGF1 DNAJC14 RPL23A EEF1A1 HSPA1A RPLP0 MRPS31 TMEM258 HMGN4 TCF3 AFF3 CNOT6L DIABLO NDUFB10 CAPRIN1 LRRN1 MYC ABCE1 TPM2 RHOBTB3 CENPF IST1 IFITM3 BPTF RNF145 ARID4B THOC7 CCNI HIF1A SCARB2 SOCS3 TMEM59 PPP2R3A SRRM2 FAT1 DAD1 ZNF322 EIF3K RPS27A NRDC UBE2V1 CHP1 SCO1 SRBD1 TIMM8B VMO1 FDPS YDJC BCL2 CSNK1G2 PDGFRL GLRX5 SNF8 CTCF CBX5 DPH2 PNKD RPL7L1 IGFBP5 DUSP1 COX6A1 ERCC6L2 ARL16 SQLE NAA10 TRAPPC5 JPT1 RAB5C JUNB IRF1 CHST9 ADAM10 NEK9 GAMT NDUFB7 TSPAN2 GOLIM4 VDAC3 MYCN KLHDC3 RAD50 QSER1 CHD4 HNRNPDL BTBD2 TRIAP1 CCDC12 LRRFIP1 DHX9 TM9SF4 FLYWCH2 CCDC50 CIAO1 LENG8 FNTB GRIK4 PARP1 KLHL14 PDIA3 CDC42 RPS19 ASXL3 IRF3 PGRMC2 RPL32 TLK2 UBL3 RRP36 ZNHIT6 TMEM14B MT1E ZFP36 NOTCH2 SRM CALCOCO2 BSCL2 ZNF581 RPAIN GIGYF2 NUMA1 IGF2R LAMTOR5 SYNCRIP U2AF1 NR4A1 SBDS TSPYL1 MRPL11 AKAP12 PEG10 TNNT1 REPIN1 RWDD1 RHOB DGUOK EIF4E PAIP2 ZMYM4 DNAJC10 ZFX SNU13 RBM14 PUM3 RPL36AL EIF3J SMU1 GALNT1 LSM2 HOXB2 LMAN2 MGRN1 KMT2C ZFP36L1 WDR43 SUDS3 YTHDC1 MFGE8 SMARCC1 DDAH2 ZNF160 NDUFC2 HOXC4 PDCD6IP PPIA SHISA3 CLCN3 KCTD20 ZFPM1 ACIN1 KIT CAND1 AASDHPPT PAK2 RPL11 TMCC3 ZNF483 PSAP LSM14A COX7A1 FGFR1 RRP1B STK11 CREBBP STAR FOXC1 SERINC1 TFDP2 NPDC1 ZNF506 MAPK1IP1L AUP1 DYNLT1 GLS RBX1 NFKBIA MBD3 MRI1 CITED1 ZNF528 GSTM3 ISY1-RAB43 RPS15A BRD1 VEZF1 HUWE1 SPTBN1 COX16 FBXW7 ZNF518B CLINT1 RNF103 COX19 SNX6 CYC1 GANAB RSRP1 POLR2J ARL6IP4 RC3H1 CCDC9 NAA50 RPL12 EFHC1 H1-10 RNF216 COX4I1 IFRD1 HNRNPH3 NSA2 ZFAND1 MZT2B XPO1 B4GALNT4 YES1 RPS28 TCAF1 ARPC2 NAA20 KRT10 COL14A1 ATXN7L3B RPS29 PIN4 TINF2 CNOT1 PFDN6 NOM1 SSR3 RNASET2 COL9A2 HOXA3 APC TNKS2 SUB1 TLN1 TPR GMPR AKAP9 ROS1 CS SEC62 YJEFN3 MACF1 FERMT2 TBL1X BCLAF1 GTF2F1 COL4A1 SAFB PRRC2B DGKK EMC10 AFAP1 CISD2 SERBP1 DCXR ERLEC1 ZNF146 NUFIP2 MALSU1 C1QBP PHB2 GPAT3 ATRX EEF1G XBP1 STRN3 NACA CGGBP1 SERPING1 ANKRD12 MRPL51 WDR82 RNASEH2C DDRGK1 RPS24 MIS18BP1 TMOD3 PRRC2A RIOK3 AEBP2 EXOC4 PRDX5 ADGRL2 PHAX GTF3C1 SLK RP9 MAP2 WASF3 PSME1 TMEM132A SLC15A1 HOXA6 FKBP4 KDM3B PDCD4 MEIS3 PPFIA1 KMT2A PDGFC CD81 CDV3 PTMA EEF2 HOOK3 TOP1 TMEM230 HOXB9 ARL6IP1 HNRNPD NUCLEOLIN ADD3 NUDT4 YWHAB NT5C1B TUBA1A RPL26 PRICKLE4 SULT1A2 UBE2I AGPS FYTTD1 PHLDA1 CFDP1 SCHIP1 PPP1R15A PRDX6 ROMO1 STRBP CD74 ARL14EP SQSTM1 NBEAL1 DGCR6L LSM10 LRPPRC SOX11 ATP5PB HP1BP3 TJP1 UNKL SALL1 ETFB PRP4K NKAIN3 GALNS RARRES2 EIF4E2 MBTPS1 NREP ZNF181 BIVM-ERCC5 PSMA2 AFDN KLF6 TMEM131 COL1A2 MRPL42 DDT CASD1 PKIG MLEC SND1 URGCP NDUFB1 NUB1 RPL22 EIF4G2 CXADR ANP32A CSDE1 MTREX IGFBP2 KTN1 ARF5 TOPBP1 TMPO CLDN11 BMP4 OSBP RPS2 DDX24 U2SURP CTNNAL1 HERPUD1 QKI LMAN1 RERE NDUFS2 DDX46 CLTC TYMP RDH10 PCDH17 HTATSF1 NIPBL TPT1 ZNF43 PET117 ARHGAP21 NAA38 ESF1 TMEM205 CYCS NEO1 METTL26 NLRP1 PPP1R9A ACAD10 TFAM CCT6A LYPD1 WDR13 VPS28 WASL DYNLRB1 TCF12 CANX NUCKS1 GABARAP SEC11A EPB41L2 TP53BP1 NFIC SLC39A7 PPP1R10 COPB1 COA3 AGTRAP TNFRSF19 ATG12 UCHL1 TPM4 DAZAP1 SSBP3 SNW1 TGIF2 REEP5 IFITM2 MRPL34 CCDC90B COPB2 STARD7 SLC35E2B ZC3H18 REST HSP90AB1 SNRPN MCFD2 TRIP12 CFAP97 HNRNPA1 MYO10 SFPQ DHX32 COL4A2 LRPAP1 HLTF RPSA2 PTOV1 SUPT6H TMSB10 COX6C EHMT2 SLC25A6 EIF4EBP3 ECEL1 TMEM59L BNIP3 RPS15 TRMT112 S100A11 OCIAD2 ERBIN ARMC10 VPS13C SRPK1 MRPS25 RAP1B HNRNPL CDH7 POLR1B RPS7 EIF3A SMARCA5 MANF SYNC MAP4K5 ADAR EIF3B SMARCAD1 AP1S1 HNRNPA0 CARM1 EIF3I NOL8 CEP170 ROCK2 MRPL23 URI1 EIF1AY PTPN13 CA11 NHP2 PIGY NOP14 NAP1L1 CDH11 CNTN4 TAB2 BST2 XPC TRIM25 NR2F6 YME1L1 HLA-C BMPER RPS4Y1 WT1 PTPRA TMEM126A DYNLL2 CHD3 CEBPZOS CD99 PMPCB IGF2 RBM43 SRI BRD4 AMDHD1 ZNF292 DEK NDUFS5 GSTO1 CHCHD2 HSPB1 ZMYND11 CORO1B SH3BP5 HEBP2 GAR1 FUBP1 CAPZA2 USP28 DNAJC21 PDCD11 NASP DYNC2H1 TMBIM6 USP10 SECISBP2 SEC14L1 PABPC4 MRPL57 PDLIM1 SETD2 ATF6 ITGB1 CAMK2N1 MAP3K13 METAP2 PSMB7 ATRAID RPL34 EHMT1 TOMM7 FTH1 TCEA1 GOLGA4 BLVRA DAPL1 GSTP1 POLR2F XRN2 CSNK2A1 CHD6 EIF4A2 PFDN5 CSTB VCAN FLNA MED31 RPS25 SERF2 TAF15 EIF5B ZNF644 NHERF1 RPL15 DDX42 RPL18A CDC5L ZCCHC9 TMEM160 HNRNPU PNN HPGD FBXW11 TMED1 PRMT1 MYBPC2 AHDC1 MED29 CTXN1 MLLT11 SMIM19 TM9SF3 UQCC5 ANAPC13 IGBP1 IPO5 EYA1 CD2AP HNRNPA1L2 DHX36 RPS4Y2 CCNB1IP1 DPF2 ATP5IF1 NSRP1 DNAJB6 RILPL2 RBM27 RPL27 MRPS18A MRAS UBE2D2 CNTFR NSG1 SLC22A17 ARL6IP5 TCEAL6 RPP21 BEX2 IFI27L2 ABHD17A SRPRA CXXC5 RPL18 CMBL NRIP1 CHCHD1 RPL31 CBX1 RPS12 ATP6V1F OSBPL2 CCDC88A PREPL ARPP19 SPCS3 RAB10 EVL RNMT ERGIC1 TCEAL7 HINT2 ABI2 SF3A2 MYH10 CCNL1 ITPR2 RCN2 CHMP2A EFNB1 AHRR HGSNAT MAGEH1 ZBED1 FDFT1 TXNL4A PCM1 TERF1 LSM8 SFRP1 PTK7 CYYR1 ING2 DNAJC25 FRG1 RALGPS2 TRIB2 SOX4 PPIB FKBP8 FAU ANXA5 TCEAL4 RPL17 DNMT1 USP33 APLP2 MRPS26 RPL7A ZNF451 RAC1 MED13L ARHGAP5 FUOM ZNF445 ATOX1 RPL14 NDUFS8 TM9SF1 TNFRSF12A WIPI2 PLBD1 MRPL27 POLR2A PCDH18 PPP1R16A MPHOSPH8 DLK1 PPP1R12A PRSS53 HECTD1 RPL10A S100A6 SENP6 GLG1 MIMS2 MME GAPDH EMC4 MSH6 SNRPC ABCF1 PPP2CB GNG5 CCNG1 SIRT1 LDHA PLEKHG1 LDHB CDH2 MTIF2 NRXN1 ANP32B UBE2Q1 RPS9 LAMTOR4 SNRPG RER1 DYNC1H1 GNAS GPX1 SCP2 SRSF9 NDUFV3 SEPHS1 NDUFB4 IQGAP1 KLHL23 HNRNPM USP14 EMP1 MSH2 HYPK TUBB TMBIM4 FBLN1 CMTR1 POLE3 ZFP91 HOXC6 DDIT4 SKIC3 CEP192 ZNHIT1 RPL19 IQGAP2 FNBP1L SMG6 DPM1 UBE2B CCDC6 EIF3F PRKDC CINP ACE PPP1R14B RAB2A UQCRB CEP162 CALD1 NOC3L CCDC14 LSM14B MAP7D3 BTBD7 SUGP2 TMED9 YWHAQ ROBO2 DNAJB9 ESD GOLGB1 PCYOX1 SPTAN1 ZNF664 TARDBP BCL2L2-PABPN1 MIF IP6K2 LRP3 IDI1 ZNF706 ZRANB2 ASH1L CALR PJA2 PFN2 HOXB5 ARCN1 MRPS12 DPCD M6PR CAB39 METRNL RBFA DCAF8 STAT4 THUMPD3 RDH5 WRN UBE2Q2 DST MEA1 GXYLT2 BRD8 PWWP2A MIDN MDN1 APPL1 HSP90B1 IPO7 IFT74 SHISA2 NUDCD2 PSMB2 MT-ND1 WDR33 MFAP1 TBCA ID4 SERP1 TWSG1 JUN CDK11A SHTN1 SEL1L AEBP1 EIF2AK4 HSBP1 ELAVL4 VAMP8 CLIC4 SYNE2 SMC1A SLC25A43 ANO6 SIKE1 CSNK1A1 KDELR1 SRSF7 TSPAN3 COL6A2 POLR3H YTHDF3 ZNF514 RABL6 SPART TNKS RAB14 STK24 RTF1 EID2 GJA1 RNF114 POLR3GL APIP XRCC5 TBC1D5 ANKRD26 C1QTNF4 ZFR EIF3L YPEL5 MYCBP2 SDHAF4 PRPF31 MRPS23 CNIH4 HES1 RGS2 SEC31A CD24 DDX5 CITED2 TRIM44 EGR1 EIF2S3 PSMA7 SARAF CUL7 FKBP2 MRPL41 POP5 ARL5A TAF10 JAG2 NR0B1 ZC3H13 FKBP3 COMMD4 KAT6B SNRNP70 CASP8AP2 DMAC1 ZFP36L2 ALDH1A2 MRPL35 MARVELD1 BOLA2B COL1A1 UBA52 BEX1 COX7A2L NAA35 RAD23B DYNLRB2 PDCD5 MYL6 ZNF681 KDM5A CD59 MRPL17 MGAT4B RNF187 UXT KDELR2 TIMM17B BAZ1B AP3S1 KDM5B MED13 FIS1 PAOX SPINT2 CHD7 WDR70 TRAPPC1 AHI1 OCIAD1 EIF4B ACTR2 RRBP1 BSG SELENOT ETV4 FAM120A RABEP1 FAM204A APMAP CRNKL1 GINS1 NT5C CPD DZIP1 MAP1B KIF2A PUM1 SMDT1 CERS5 POLR2D CORO7-PAM16 HDLBP HNRNPC BOD1L1 UBXN4 LRCH3 SRSF10 CTSB TMEM131L PHF6 MRPS15 LMNB1 NBR1 PDCL3 MYL12B DUT MRPL36 PARD3 GADD45B AKR7A2 IK ARL6IP6 YWHAZ CD200 NSD3 PRPF8 PDGFRA DDX50 TXNDC15 RALBP1 KDM2A PSMB4 HSPA4 ARGLU1 TP53BP2 AIMP1 DNAJB1 SF3B1 ATP5MC1 ZC3H11A GPHA2 VPS4B SDC2 DDX3X CACNA2D1 PSMA1 AIG1 TOPORS C19orf53 PRRC2C HAS2 PGRMC1 SUPT16H SUPT4H1 FNDC3A TRIM28 COMTD1 MEX3D TBL1XR1 ZBED5 RPL37 SOS2 EML4 EIF3E SPAG9 TCEAL3 PSMD12 OAZ1 REC8 ZNF354C PCBP2 CUL3 NENF MAP3K4 SNCAIP MOB1A RPL22L1 NAP1L4 CNTLN TIGAR ICE1 BLOC1S5 ZNF708 MRPL40 ANAPC15 MSANTD3-TMEFF1 UQCRH ACAP2 NDUFA1 PRPF40A TST BRK1 MT-ND6 ZC3H10 RPLP2 PM20D2 BRD7 DDOST PTPN11 RPL23 DDX1 PCNP UBAP2L RTL8B TMX2 PCDHGB5 LIN7C PEBP1 KPNA2 YPEL3 ITM2C RAP1A RPS8 ANKRD44 ABHD14A-ACY1 GTF2I POLR2I COA1 CTDSPL2 PTGDS SRSF3 ANP32E FOS CCDC167 DYRK1A PTTG1IP CHST2 MRPS10 NCAM1 GAS1 MAZ CDK2AP1 TRAPPC4 RCN1 BTG1 RCC1 MYH9 GPC3 RPS5 ATG3 SMARCD1 IDH2 SMG7 SSBP4 PTCD1 LAPTM4B SPECC1L SSR4 NIFK GATAD1 EPN1 BCL7C NPM3 RPS17 EP300 NME3 GDNF NUDT16 PIK3R1 DPP7 LSM3 SCAF11 SF3B6 RPP14 NDUFS6 APBB2 HNRNPA2B1 EIF4A1 MYADM EIF1 NBAS GTF3C6 HSPA14 ZNF358 LAPTM4A SUZ12 RPL4 TBC1D13 RACK1 YY1 LLPH MBNL1 GOLM1 UTP11 FKBP1A CASC3 ACBD3 CUEDC2 SMARCA2 AKR1B1 ELOA CADM1 EIF2S2 SLC25A10 IL6ST ADH5 ATP6V0E1 SNRPD3 RPL35 PTK2 PSMA6 NPC2 NOVA1 NOP53 ATF7IP BRD9 RNPS1 USP47 RNH1 ERBB3 KIDINS220 ZNF93 COX7B RFC1 ATP8A1 ZNF638 STAG2 ENPEP SPATS2L PBRM1 QPRT PSMD8 PTS RBM34 ATP1B1 ACP1 UBTF NUDC WDR83OS F11R SETX NDUFA2 RWDD4 NES MGA DENR MDK RPS26 ANKRD17 APP MAP1LC3A SMN1 AIFM3 CFAP36 TKT PUM2 ACOT13 EWSR1 MAT2A CYFIP1 TUBB2B AP2S1 KDM1A HNRNPH2 YEATS2 CYBA KRTCAP2 STUB1 SPEN TGOLN2 ELF2 POLE4 RPS27 HMGA2 WAPL CD320 HSPE1 ABCA2 CYP1B1 PKN2 MAP2K2 PNRC2 MEST ARID5B QDPR MEX3A FAM171A1 MIER1 COMMD3 MRPL18 MATR3 SNRPB2 BTBD1 NMT1 GGCT NGRN DAG1 AGFG1 TRIL USP34 LTBP1 STAT3 WSB1 FBN1 PER1 CCT5 EEF1AKMT1 CWC15 EIF6 MCEE RPS4X CNN2 MRPS14 SLC25A4 SNRNP200 RBM3 NUDT3 DYNLL1 RPS11 EMILIN1 HNRNPAB MYDGF RAB11FIP2 DNAJC19 TOMM20 GTF2H5 EIF3D MTPN MAFF SCARB1 CALU PHF3 USP7 UBE2D1 KMT5B TMEM259 PSIP1 EIF4G3 KNOP1 BZW1 CHCHD10 SDHC PARP6 ELOF1 GSPT1 UFC1 JAK1 THRAP3 MEIS2 SMAD5 KLF13 RANBP2 SELENOS UQCRFS1 NFE2L1 SF3B3 TLK1 SESTD1 EIF5AL1 GCN1 TOP2B THTPA ARL3 TMA7 ADD1 HLA-A GPI WNK1
Column: 12864_2026_12908_MOESM2_ESM.xlsx-Supplemental_Table_9-DEGS_NPC_C4_Rhesus_vs_Human; 12864_2026_12908_MOESM2_ESM.xlsx-Supplemental_Table_9-DEGS_NPC_C4_Rhesus_vs_Human

Genes (1537): IGBP1 F11R CACNA2D1 IGFBP2 CSNK1G3 JAK1 RETSAT RPS26 PFDN6 CINP POLR2I MSH2 RPL22L1 CCDC9 ANP32A ZFX XBP1 HMGN4 SETD2 TMEM132A RPSA OAZ1 ADGRL2 SRSF9 RPAIN VEZF1 VDAC3 STRN3 ARF5 REL GOLM1 DAZAP1 GOLGB1 B4GALNT4 HEBP2 SAFB MED10 RTCB TRIM28 NEO1 SLAIN2 NUDT3 HNRNPU LYPLA1 MRPS17 SYNCRIP BSCL2 ZRANB2 CASD1 ZBED5 PRKD3 RWDD4 RFXANK GNG5 HP1BP3 PJA2 PDCD6IP ADAM10 WT1 ID3 GALNS COPRS AMDHD1 HBS1L MAZ TMPO MTREX ANKRD12 TRAPPC4 DNAJC25 TMEM59 SUDS3 RNH1 DCXR MEIS3 PRKCI PPP3CA PPP6R1 FKBP2 HDLBP UQCRFS1 FARP1 PXDN HCFC1R1 NME6 DIABLO PGF KCTD20 DTD2 PREPL DRAP1 VCAN SRSF5 MGAT4B TST POLR2D ACIN1 CEP350 ZBED1 BPTF TMEM131 TCP1 SHTN1 MGST1 ADD3 TINF2 DDX23 TP53BP1 ADD1 RPP14 PRKAR1A RIF1 MZT2B GPX7 GSTM5 LENG8 NDUFS2 PNKD CD320 DDRGK1 UBB YIPF4 PHPT1 GAPDH USP47 DHX9 GFER MYO1E BTBD1 MRPS14 DYNLT1 CAMK2N1 GTF2I TCF3 S100A11 HINT1 TIMM17B MBD3 RAB11FIP2 NOTCH2 SLBP HSP90B1 GPBP1 CYB5A PLIN2 PGD NUCLEOLIN SOX11 SMIM19 SMARCC1 TGIF2 MARVELD1 PKN2 TIMMDC1 CAPRIN1 MEX3D BAG3 DYNLL2 ZNF326 ATF7IP HNMT BAZ1B UQCRQ CSNK1D CFDP1 ABHD14A-ACY1 QPRT RBM14 AFAP1L2 GINS1 ACAD10 FKBP3 MDK COX19 DDX5 HERPUD1 EIF3D RXYLT1 SPART RPL11 MAD2L2 ALDOA COL1A1 RBP1 IRF3 TBCA CMTR1 USP34 REC8 CYFIP1 GPX1 MRPL36 MRPL30 DHX29 CDV3 SNRPD3 TRPM7 CLDN5 RNF181 BOD1L1 EIF5AL1 MRPL42 PKP4 TNFRSF19 MDH1 COX5B GPX8 COPS8 NNAT CD81 TIMM8B PTTG1 TYMP LAGE3 FNTB PLEKHG1 LAPTM4A NDUFS6 SMC3 MAP2K2 AFF4 OXA1L NOC3L TENM3 S100A13 HSPB1 UBL3 NPHS2 ZFHX3 MAFF MRPS12 MTPN CHD1 LSM3 CCDC6 SEPHS1 ITGB5 RBM17 CYP1B1 EEF1A1 SMARCA5 CD99 OSBPL2 ADSL PTGDS ANXA5 SSPN WDR83OS KRT18 HINT2 TRIM72 SYT1 CLK1 GSTP1 HES1 MCEE NSFL1C RPL32 KDM1A ICE1 SRGAP3 RPL15 SPCS3 RWDD2B PDRG1 RPSA2 CHCHD7 ARMC10 EIF3J PHB2 EIF2AK4 COA5 CEBPZOS SEC31A GOLGA4 SCARA3 ZFP36 PEBP1 CCDC13 RHOB SMNDC1 SUZ12 HTATSF1 RPL26 ABCF1 PBX1 AKR7A2 PRKAR2B PLOD2 KLF6 RHBDD2 MED31 CUEDC2 RILPL2 WSB1 FKTN CIAO1 RPS15A PIGY PTPN11 DEK POLR2A COA3 ZNF681 ACTR2 DHPS ZNF395 PRKDC POP7 RER1 TRMT112 TOMM20 TP53I13 CGGBP1 CARM1 PTPMT1 RALA TRIM24 NDUFA2 GATC GLO1 TOMM7 DNAJC9 STAG2 USP28 COX6C BRD9 GABPB1 RALBP1 NDUFC2 GAMT SCG5 SETX SMARCE1 WASF2 PSMD12 GALNT1 RPLP0 ZNF514 SSBP4 SPOCK3 FAT1 GPATCH8 SCO1 XRCC5 COL4A1 RPL22 LAMTOR1 HPGD MYDGF ARL5A PSMA5 SDHD UBE2E1 SLC25A43 CHMP4B CCDC50 MRPL35 AHRR COL9A1 TPM4 NDUFB10 ARF4 PDS5B UGDH CCDC102A RAB7A KRT10 DST CBX1 FDPS BTBD2 SLU7 CCNY DYNLRB2 CEP170 DAG1 PRRC2C NPM3 NFIC NSD1 FAIM CAND1 RNF187 EXT2 RPL17 QSER1 DYNC2H1 UHRF2 HSP90AB1 ASL RPP21 CDC42BPB ERLEC1 REST RBM39 RPS20 LSM14B TPR TSPAN3 PNN PWWP2A TSTD1 PPP1R35 HNRNPK NUMA1 EIF4G2 SMARCA4 RNASEH2C ACE HSP90AA1 CHD8 RPS4Y2 ESF1 SSR4 VPS28 DENR CS SLC39A7 RNMT SMG6 SPCS1 PCBP2 ARHGAP21 SPTBN1 ARPC3 CDH7 KRT19 FXR1 ZNHIT3 LHFPL6 PICALM XPC CSNK2A1 IFT74 RBM3 DDX24 PTPA TIGAR KMT2C CCL26 MEIS2 CMSS1 PGRMC1 IST1 HOXA10 UBAP2L POLR2J MRPS26 ZNF33A MED13L NSA2 HSPA1A TMEM37 ARID5B CAMKK2 LMNA EEF1G THUMPD2 HES4 ANAPC15 ANKIB1 PPP1R37 SDHC RPS25 GGCT IER3 CPNE1 RASSF8 CNTLN PTGR1 HSPE1 KLHL23 NUDT16 GLRX5 EIF1 TOMM22 GCN1 MRPL11 B4GALT2 SELENOT PTK2 NECTIN2 ZMYM4 ROMO1 CXXC5 PSAP CCPG1 DLK1 FAM204A PSMB4 SRSF2 MAP3K4 NIPBL WDR33 DSP LARP4B SNRNP200 OCIAD2 TMEM258 HNRNPM EP300 ATXN2 HOOK3 ASH1L CXADR EPDR1 SF3A2 ZNF181 SF3A1 FOSB ROS1 SKIC3 MYH10 MXD4 SMARCAD1 SMN1 ZNF587 KLF13 MYADM RPL7 PPIA CMBL EIF3K TRA2A UQCRH LMAN1 TOP1 TRIM44 SHISA2 ZNF146 LAMA4 C1QTNF4 SH3GL1 OSBP POLR2F NGRN AFDN ANKRD17 LRRN1 MIDN RWDD1 EEF2 VDAC2 KLF4 EIF4G3 RPL14 SCAF8 RPL34 SFPQ GTF3C6 BCOR CSNK1G2 BEND5 ZNF358 DPH2 CLU CSTB RNF145 IFITM3 YWHAQ APC HNRNPA0 IGF2R PTGER2 SNX2 TMSB15A KIF13A PM20D2 SCP2 MRPS15 RPS11 SPRED1 COPA ENPEP RRBP1 M6PR LAMP2 GAS1 TM9SF3 CORO7-PAM16 MRPS25 SUPT16H SEL1L VIRMA ANP32E PARD3 AGGF1 DUSP1 IGFBP3 PSMB7 RPL19 RPL30 SFSWAP KMT5B DGKK XRCC1 TNNI1 EPN1 ZNF93 SUGP2 TCF20 SESTD1 COL3A1 STAM MAP1LC3A ASXL3 LSR MANF RAB10 FGFR1 NDUFA8 LAMTOR5 ZNHIT1 MAGEF1 GADD45G HMG20A RAD21 ARHGAP5 RPS18 MAP7D3 ATRX PPIL3 SELENOS PHLDA1 NFE2L1 KDM3B MMD PRRX2 TXNIP SPSB3 EHMT2 IRF1 DCAF8 MBTPS1 PAX8 PMPCB SPAG9 RPS24 UBE2D2 SRP9 SNRPG EDIL3 KIDINS220 KCNB2 SFT2D1 RNF130 STAU1 NUDCD2 ZC3H11A PNRC2 TBC1D25 SURF6 TOP2B ARL6IP1 ENO3 METRNL GJA1 PKIG ZFP30 CHCHD10 FZD4 TCEA1 PET117 NOVA1 DESI2 YIPF6 ABCA2 REPIN1 CTSB FBXO11 WASL SNRPC ZC3H10 GXYLT2 BACE1 YIPF3 PSMB2 SRSF3 IRF2 FAM234A EFHC1 DPEP1 CMYA5 ERBIN MYO10 GLYR1 TPI1 LRPAP1 ARL14EP PHF5A PEG10 EGR1 SRRM2 COX4I1 SELENBP1 ARHGAP10 LAMTOR2 TCEAL4 CREB1 FSCN1 IPO5 KRTCAP2 TAF10 JUN EEF1AKMT1 ITGB1 RABL6 TUBB2B ARNT STAR BRD7 NUB1 RBFOX2 TSHZ2 PRRC2B DDX1 LHX1 DMAC1 RPL27 FBXW2 AKAP9 PIK3R1 DNLZ SNF8 GNL3 ESD ISY1-RAB43 TOPORS RPL37 SF3B3 SERF2 DNAJC14 BLOC1S5 PIM1 WASF3 TLE4 DGCR6L CDC42 YBX3 MRPS18A ZFYVE9 SHOC2 GPI PPP6R3 ADAR RPS2 IP6K2 PDCD10 ANP32B IFI27L2 RAB13 FCGRT BTBD7 PRSS53 TBC1D13 ATP5PB JPT1 MACF1 ZNF528 ITGA8 BMPER U2AF1 BIVM-ERCC5 ZNF354C TMBIM6 OLFM3 TRIP12 UQCC5 CYTH2 FOXC2 YY1 EIF4G1 NREP CKAP5 SLC25A3 BTG1 PTP4A1 MRPL40 TANC1 MRPL17 RIOK3 DIRAS1 HNRNPUL1 CCNG1 HYI RBM5 MIMS2 THAP12 ARL3 POLR3H ITM2C IFITM2 MAP4K3 ZFP36L2 CTCF SEC62 HECTD1 MRPL57 GSTO1 GSTM3 SUB1 EWSR1 FAM120A PAOX RPS8 CPD STUB1 PBX2 ZNF644 UNC50 AIMP1 DNAJB6 USF2 TMEM205 ASAP2 BTG3 PKM ESCO1 CEBPD NAXE SARAF NT5C1B ARL2 GUSB UBE2Q2 SPECC1L RNF216 EEF1B2 CLTA VIM NCKAP1 DNAJB9 FTH1 FOXC1 TMX2 NUFIP2 TSC2 PHAX ISOC2 HELLS SMARCD1 RAB2A CTDNEP1 BEX1 TMBIM4 UBE2D1 HLTF FHL2 NACA GNAS DCP1A TRAPPC5 SLC35E2B PIK3C2A IGFBP7 SMCO4 ARPC2 PCLAF CCT4 VPS13C RPS27 NPC2 TMED4 EIF4E2 KDELR2 HEY1 EPB41 PFN2 COMMD3 RPL7L1 MYL12B LRPPRC CD151 FOS ZBTB7C CCDC14 RPS9 SLC33A2 MRPS34 CCNI MAP9 RNF114 URGCP TTYH3 RPL24 HSPA14 HNRNPH1 DVL2 NT5C NLRP1 EIF5 ROCK1 RPLP2 EMC4 GABARAP ACADSB PER1 P3H2 VCL CLTC PPP1CC MIF VBP1 TLN1 EIF4EBP3 IDH2 NUCB1 SLC39A10 MEX3A RCC1 ZNF292 MYL9 DIXDC1 TMEM59L THRA CCDC12 DYNLRB1 ITPR1 DPP7 MRI1 TSPAN2 NDUFB2 CAPZA2 ING2 NME3 RSRP1 CRYZL1 COX6A1 RPS12 KDM2A HNRNPC HSBP1 PAK2 CHMP4A PSMD8 SDHAF4 BMPR2 ATRAID TMEM263 SAE1 POLR2G SLC25A6 CXCL12 INPPL1 MYC KRIT1 GTF2F1 PRPF31 COX16 NUCB2 PPA1 QDPR EIF3L CAB39 GLUL HSDL2 MCFD2 CDH2 SSNA1 SERBP1 OSBPL1A SCARB2 ZNF664 HOXA6 LSM2 YWHAH ATF4 VMAC SPTAN1 BRI3 DAPL1 TP53BP2 MOB3B ATP1B1 HNRNPD CYCS RPS5 MAFB ELOA SERPING1 RGS2 PPP2R3A DDX18 UBTF AP1G1 IL11RA TTC1 UQCRC1 POP5 CALCOCO2 FAU DDX17 USP14 IQGAP1 EIF2S3 AHCTF1 AUP1 TCEAL5 SLC25A10 URI1 BTG2 CD2AP PIN4 HNRNPL COL6A2 KNOP1 COMMD4 SPAG16 KIAA2013 KMT2A HNRNPA1L2 VPS25 TNKS2 FUOM NCAM1 DCTN3 KCMF1 ANO6 DYNC1I2 ZCCHC9 YBEY MEAF6 BST2 BLVRA PPP1R12A UQCRB FNBP1L RNASET2 PGAM1 DYRK1A PCYOX1 TSC22D1 BCL9 SMARCA2 GOLIM4 LAMTOR4 CTDSP2 MED25 AGRN KLK6 BRD1 GCOM1 NAP1L4 DNAJB1 PRDX4 MIB1 TRIL DYNC1H1 MRPL41 TAF9 PPDPF KLK8 IGF2 SNX6 SSBP3 JUND HYPK EIF4A1 USP10 DDX39B TRIB2 JARID2 COX7B NHERF1 IDI1 RPL12 PSIP1 HSPA4 HNRNPH3 RFC1 UBE2H HNRNPH2 ADH5 SPEN PPP1R15A FKBP8 SERP1 C19orf53 SH3BP5 HNRNPA2B1 SRSF10 UFC1 NAA10 SMIM20 ZNF506 CALM1 MED29 NAP1L1 NDUFS5 ISOC1 AEBP1 BABAM2 PCM1 DDOST HEXB DNAJB11 SOX4 EIF3E TBL1XR1 HOXA11 C1QTNF12 YWHAZ NCOA7 ZC3H13 MRPL53 NASP AGFG1 AKR1B1 RAP1A MAP4K5 RPL18 PHRF1 COL4A2 CCT6A HMGA1 ACP1 BCAM RPL4 PCP4 KDM5B EIF3I SEPHS2 MRPS10 SCHIP1 PLBD1 FXYD6 TPT1 BTN2A2 PRPF8 ACOT6 G3BP1 FBXO27 ZMYM5 CHP1 TCEAL8 FLNA PPP2CB ZCCHC3 ERCC6L2 RNF103 GIGYF2 ARCN1 SLC22A17 NIT2 SERINC1 SSU72 TCF12 PDCD4 PCDH18 STARD7 CA11 USP7 CCNB1IP1 TGOLN2 NCOA4 RBM43 RAD50 BNIP3 CHCHD5 EMILIN3 RANBP2 IL6ST LDHB LSM12 HNRNPA1 HOXC4 RTL8B COL14A1 LYPD1 SENP6 CMTM8 ANKRD11 MT1E ETFB TM9SF1 RPL36AL ZNF638 RPL35 MSRB3 PUM2 NRAS VAPA PCMTD2 YBX1 PPP1R21 CALR MEST ZFP36L1 YLPM1 UBXN1 PUM1 TMA16 ZNF609 DDT AGPS ARPP19 VPS4B BLTP3B PDCD11 CBX3 ABRACL APMAP CNDP2 LEPROT PRDX2 GLIPR2 SMDT1 MT-ND1 PPP1R16A TARDBP PTK7 GPX4 STAT3 SLF2 FBXO9 TNKS KDELR1 ANGPT1 PLEKHO1 ZNF483 TFDP2 MIA3 SMAD9 ZFR YPEL5 CSNK1A1 ATG12 ASAH1 METTL14 EID2 SNCA RABGAP1 TET1 ZNF581 CETN2 EFNB2 IFRD1 ABI2 SYNE2 EXOC1 RPAP3 RPL23A TAF15 CD47 WAPL GANAB RPS27A HSPD1 ERBB3 FTL HIF1A LLPH LBH KLF3 RAPGEF6 NDUFB4 MAL ARL6IP4 RBFA ZNF428 MT-ND6 ATP6V1F GTF3C1 ZFPM1 AKAP12 DNAJB4 CTDSPL2 BGLAP FOXP1 CUL1 TMEM160 CUL7 CHD4 CETN3 SEC11A COX7A1 EIF2S2 PHF6 IPO7 CDC5L ACBD3 CLIC4 CITED1 ORMDL1 NOL8 SPINT2 NDUFS8 HSF2 ZNF43 ARGLU1 IFITM1 ZFC3H1 SSR3 EHMT1 TWSG1 BCL7C DDR1 PHYH NBEAL1 JUNB CST3 RERE DNAJC19 ATXN7L3B ZC3H18 SMCHD1 DICER1 SSR1 MRPL27 NSRP1 SMU1 CYBA ETAA1 TUSC3 HMGA2 TRIM25 PRDX6 CDK11A CTNNBL1 PSMA6 IKBIP STRBP YJEFN3 CWC15 PTPRA NME1 RARRES2 SETD7 LAMB1 DPCD SEC14L1 PPP1R10 B4GALT5 SH3GLB1 BZW1 JAM3 SFXN2 CNKSR3 HSPH1 EML4 KPNA2 EIF4E IER5L METRN PGRMC2 FIS1 APPL1 GADD45B PDGFRA CD24 NAA38 UNKL MIER1 APLP2 FUBP1 NSD3 CDH11 CCDC80 SFXN1 HGSNAT CRIPT CAPN7 EIF3CL NUCKS1 TLK2 COX7A2L TNPO3 GPRC5C CHD7 MRPL18 TNFRSF12A UBA52 EIF3F BAG5 NMT1 BCL2L2-PABPN1 SUPT5H SNRPB2 MSANTD3-TMEFF1 TENM4 CTXN1 RPL7A RAB14 ELF2 FYTTD1 NR4A1 CCNL1 CCT5 NAA20 TMEM131L NBAS CHMP2A ERGIC1 CITED2 CNN2 LZIC PAPOLA SOS2 NENF NDUFB7 PRRC2A TCEAL6 DMAC2 TMA7 COPB2 MAP3K13 PAIP2 CFAP36 BCCIP CLN8 PTMA PRDX3 KIF2A HMGN1 TWF2 APBB2 HLA-A WDR82 TPM2 CLIC1 PTCD1 SNRNP70 PAFAH1B1 EYA1 WNK1 THUMPD3 PHF23 ATP6V0E1 PTBP3 PDCD5 ATP5IF1 ATF3 RPS7 MRFAP1L1 YPEL3 CUL5 FKBP1A CLINT1 FBXW11 CRB2 SNRPB TP53INP1 EFNB1 TRIM38 NBL1 SCAF11 NRDC RPL31 CADM1 SLK CKS1B GPC3 MED8 ZNRF1 UXT METTL9 FLYWCH2 YEATS2 CYYR1 CLCN3 ICMT LTBP1 TMEM14B PPM1G KAT6B QKI YTHDF2 FNDC3A DDAH2 RAP1B MFAP1 CHD3 EVL USP33 RCN2 STK11 LAMP1 AFAP1 BASP1 NKIRAS2 MARCKSL1 RBM27 RNF38 DCDC2 TTC19 POLR2C CASP8AP2 TJP1 CUL3 EMC10 CNOT1 NR2F6 MTIF2 WDR13 EIF5B KIF26B HUWE1 UBE2B ADGRF3 MYCBP MYL6 ABHD17A PCMTD1 MATR3 MAGEH1 CEP162 TM9SF4 SOST PRP4K MEF2A IARS2 DDX50 RPL18A EZR PHF3 THRAP3 FNBP1 PRICKLE4 PLK2 ARL6IP5 PRDX5 RPS29 PDIA3 NDUFA1 TMEM106B UBE2V1 MGRN1 PCDHGB5 MRPL23 JAG1 POLE4 TMSB10 CEP192 ZNF322 CDK2AP1 RDH5
Column: 12864_2026_12908_MOESM2_ESM.xlsx-Supplemental_Table_9-DEGS_NPC_C7_Rhesus_vs_Human; 12864_2026_12908_MOESM2_ESM.xlsx-Supplemental_Table_9-DEGS_NPC_C7_Rhesus_vs_Human

Paper: PMC13285442 (part 2 of 3)
